Source: Rummagene, which extracts columns of genes from supplementary tables. Genes are given as human symbols even where the study used another organism, and not in the table's order.

Genes (17): ATP2B2, CACNA1C, ELMO1, FOS, GCNT2, GRHL3, IFI27, JUN, KRT17, LAT, LCK, NFATC1, NFATC2, NOS1, RPL4, SFRP1, TMEM35A
Column: sciadv.adk4423.nxml-Table_1-Gene

Paper: PMC10971413
